Paper: PMC6373290
Source: Rummagene, which extracts columns of genes from supplementary tables. Genes are given as human symbols even where the study used another organism, and not in the table's order.

Column: 10548_2018_684_MOESM1_ESM.doc-4-Tracker; 10548_2018_684_MOESM1_ESM.doc-5-Tracker; 10548_2018_684_MOESM1_ESM.doc-6-Tracker; 10548_2018_684_MOESM1_ESM.doc-7-Tracker
Caption: Supplementary material 1 (DOC 124 KB)
Genes (5): MITF, TGM1, LIPG, CD44, TH
